Paper: PMC11259602
Source: Rummagene, which extracts columns of genes from supplementary tables. Genes are given as human symbols even where the study used another organism, and not in the table's order.

Column: CTM2-14-e1765-s002.xlsx-gene_expression-KO_name
Genes (877): KRT2, BGN, GRXCR2, IL5, SPOCK1, DNAJC3, PIK3CG, APAF1, F5, SPINT1, TGM1, SAMTOR, NUS1, MMP10, TSPAN11, IL15, PLEKHG4, INVS, DONSON, ALOXE3, CCBE1, TF, NPPC, MBP, GAB3, MPC2, TRIM72, CD96, APOC1, OLFM4, RAB3C, PDE3A, CD84, WNT3, CEP170, FPR1, MYO5A, CHL1, SPIDR, RTKN, PBX3, OSMR, CD7, SPRY1, MYL1, CCL8, EIF3G, DGAT2, EPHB6, FGD3, KLK13, CFAP74, CFI, SKIL, BDKRB1, DUOXA1, SLFN13, MYL4, FSTL1, SGO2, RPGRIP1, WDR37, ITGB8, FBXO30, PER2, TMX3, F10, ANGPT2, PLCL2, TPRN, CHRNA3, ACOD1, MMP16, PDE4A, SOCS5, ETV1, TMPRSS11D, COLEC12, ALOX12, SNCB, DCK, ABI3BP, ERG, CEP76, FKBP14, CD80, TSGA10, TRIP11, IL24, CITED2, RNASEL, CYP46A1, ALG10, MYL6, CYSLTR2, SLC4A8, LIN9, CFAP157, PLEKHG6, SMG1, PLOD2, GDF3, TUBE1, RRP12, SLC16A4, LHPP, B3GNT5, AKAP6, SH3BGR, ECEL1, RBM15, GRIK4, CEP85, CCNG1, ALOX15B, PITX2, LGALS3, PTPRN, WFIKKN1, CYP27B1, MNMIP1, HCN4, STARD9, CDH3, LIN7A, KCNMB1, C3AR1, THOC2, USP2, DOCK4, BGLAP, ZBTB41, C3, CAPNS2, FUT4, MAB21L1, CEP350, POLK, CRYL1, GCNT1, JAK2, CPT1B, CA2, KBTBD8, PICALM, ARHGAP15, CCL4, IGF2BP1, ATAD2, CTHRC1, MGLL, NXPH3, VAMP2, NRCAM, DOCK2, ABCC3, IREB2, THAP2, MST1, CTSK, KCNE3, TSPAN32, KCTD21, SPTA1, UFSP1, DNAJB2, CCDC92, ZEB1, DIO3, THBS1, GABPB1, FGL2, TGM6, KANK1, GRP, PRDM5, PSD, BACC1, PAPPA, IFT80, GPR174, TACSTD2, NOTUM, CPXM1, TPM4, SDCBP, UBXN2B, TREML2, TPP2, NOG, POT1, TRPM2, TMOD1, MEFV, ADORA3, ITGA9, SORL1, PLIN4, CREM, CES1, MMRN1, CTSO, RP2, JCHAIN, CFAP69, MMP9, HADH, NTF4, DIO2, TBX1, FAT4, FCER1A, IL1RAP, IL33, PRKG1, PDSS1, RBM12, TTC22, EIF3D, DRD1, VSNL1, SP6, CENPQ, SFRP5, PTGES, SPON1, NDUFV3, FBXO24, NPPB, DCTN2, GPHA2, CARD14, ABCA1, DZIP3, STAP2, LYVE1, IGFBP6, UBR1, HEPACAM, RHOBTB3, SOCS4, ETV4, GRB10, FJX1, ACTA1, STRA6, DSE, BLTP1, PINK1, HEG1, TRAF1, SFRP2, DCP2, CAPN8, CLSTN1, F8A1, COA8, NHS, DEGS1, ACOX1, PRDM8, SMCHD1, SDHAF1, SACS, JMJD1C, RYR1, DNTT, FN1, ELFN2, GDF6, VAV1, DNMBP, LAMA4, TLL1, CHRNA4, ZFHX4, CD3G, PLIN1, ACP4, GET4, IL11, DDRGK1, CHEK1, SP140, PCOLCE, SERINC2, LIN28A, LUM, DSC2, LAP3, GPR171, SLC10A4, USP43, GSN, SH3BP5, SYK, BIN2, MMP8, GPC3, FUT9, STARD10, MICU1, PBK, KMO, PCSK6, BFAR, P2RY13, GDF11, SPTBN2, ACHE, FLI1, APLNR, ZNF750, HIF1A, AIM2, WDR62, NFKBID, KLHL6, KITLG, CBX2, ZBTB26, MMP3, HSH2D, CCL3, MBD4, GPR50, HMGA2, AOAH, HBEGF, NFASC, GPR157, MALT1, ABLIM1, PHB2, APOC2, EPS8, CTSE, NCOA7, MGA, GMNN, LCA5, SVEP1, LPXN, GPR37, NEDD1, S100A9, CD14, FKBP7, CALCOCO1, RAVER2, WNT2, MYPN, MYO16, SNX21, PITX1, ANKS1A, ENPP4, SH3GLB2, LAYN, B3GALNT2, IL19, RFXAP, CASP8AP2, TUBB, ADCY2, ADORA1, IFI16, AQP5, AS3MT, MRPL55, P2RY10, MPZ, MTHFD2, GRIA3, CBL, GAL3ST1, CEP55, SMOC1, TIRAP, NRG2, AVPR2, HSPB1, SPINT2, FBLN5, CGAS, TFAP2E, MYL11, BCL2A1, CACNA2D1, ELF5, KLHL28, NECTIN4, ADAMTS9, CTDSPL2, PCSK1, ADAMTS16, IL20RA, TBC1D1, GPR84, CX3CR1, BRCA1, KDF1, SLC16A1, SP8, CA4, PLEK, CCL7, CDSN, NDUFC2, MICOS13, PIP5KL1, P2RY14, POLE2, HTR2A, EMCN, PTX3, CSPG5, NDUFB11, DHRS3, C1QTNF3, MIS12, PRSS8, IL17RE, PROS1, ITPR1, RAB8B, WBP2, ALOX12B, PDE5A, TRPC6, TIMP1, EHD3, DIRAS1, NQO2, LGI2, POSTN, SAMSN1, SERPINE2, TES, CLEC3B, P4HA1, PRKCB, LEF1, MMP2, PLAT, LARGE1, STEAP2, INPP4A, STX11, CEP192, TEKT5, GCNT4, EVPL, PDPN, CCNB1, AQP7, PEX16, MMP1, PRAM1, HUNK, CBR1, PRIMPOL, GLIPR2, NFE2, LOX, XRCC3, REG3A, NTS, SIM2, MYOC, LNPEP, WHR1, ASPN, LRRK2, RUBCNL, NDUFA12, MFAP3, CHRM3, CCRL2, CYS1, BORCS6, RSAD2, LIPN, LRAT, AADACL2, LEP, STEAP1, QRFP, RBL1, DHRS1, FGF23, WFDC5, ASAH1, PMVK, HR, KIF14, TAGLN, RGS2, CD28, SASH3, SLURP2, CAMK2B, CBLC, ABCG4, IL12RB2, CIRBP, DNAJC17, STAP1, ALDH3A1, STIL, IL6, CTSS, TTN, USH2A, RAB2B, EZR, HS3ST6, DRAXIN, GATA3, SIAE, BEAN1, BMP7, HSPB8, SH2D5, CTSC, ILDR1, GPS2, TSHR, PTGFR, TTBK2, GPA33, KAZALD1, EIF2B4, CALD1, HRH4, PLK4, FMNL1, TFPI2, CIB2, TLR7, ST8SIA6, SUSD4, HSD11B1, S100A1, ARHGAP30, DMP1, TOP2A, NCK1, NMU, MLKL, POLQ, SLC16A2, NDUFA6, CCDC120, CAMK4, PPIF, CNR2, PROKR2, BTK, MYOF, MYC, CCDC39, AIFM2, WNT4, DKK3, SCOC, A2M, ADAMTS12, CD8B, PKD2, C5, ITK, FRAS1, HSBP1, DISP2, PRDX5, BCAS3, CBS, MINPP1, MED26, HDAC11, PALM2AKAP2, NBEA, HUS1, BAMBI, GLIPR1, GZMA, CHST11, DLX3, PRSS53, SPX, IGF1, ABCA13, GPRC5D, LDB1, PTAFR, WSB1, LYN, WDFY4, NLRP12, DNASE2, COQ7, PGLYRP1, GZMB, SNAP23, USE1, MS4A10, SGF29, CDC42, PTGER2, SPIB, LIPA, OLR1, PPP1R3A, SAMHD1, SELENBP1, THAP4, ASPG, CDH11, MAFA, CBLB, CCL17, XPA, KLF4, TSPAN8, HRAS, ANLN, SV2A, CAPN9, AKT1, GPR15, HSPA13, MPV17, ABHD12B, FST, PROM2, ST6GALNAC3, SLA, RNF43, KLK15, CST6, FNIP1, GLB1L, PRKD1, LPP, ZEB2, DUS1L, MB, GNG11, COQ6, MT4, TMPRSS11B, TCP11, RASGRP3, ADAMTS1, GNAL, LIX1L, BNIP2, CASD1, PRSS36, MYEF2, F7, CYP2S1, OSM, ZNF638, EFHD1, CMYA5, TIGIT, CLU, CEBPA, HOMER1, IPCEF1, HOXD10, UGCG, SLC46A1, SLURP1, GAL3ST2, IFIT1, WFDC2, CILP, PER3, FHIT, IL20, PRKN, MGAM, ACP6, DLX2, TMPRSS11A, SLC1A5, CASP8, RNF144A, CPS1, CD200R1, ST3GAL4, GCA, CACNG4, HAND2, MORC1, LTF, INTS2, SMC2, CHSY1, RAP1B, SPPL3, B3GALT5, CYP2F1, TSR3, FSD1, MAPK15, TRIM5, HDX, BUB1, ECE1, ZC4H2, CASP12, KBTBD11, PREX2, CD52, TASOR, NKTR, NOSTRIN, CARD6, B4GALT6, KLF15, CGN, LMBR1L, AGTR2, ENGASE, SLC7A6, CD244, HPDL, CASP3, CPD, BMP4, ADAM9, HGF, PLA1A, GSDMA, HAPLN2, CD38, FAM111A, KLRG1, N4BP2, USP30, ADRB1, FAM234A, MORN4, CLIC3, SRPX2, LAMC3, SAP30, CCNE1, POLA1, BLNK, EPGN, SP4, IL1B, SATB1, NDST3, ERAP1, CT55, CASP6, SLC25A48, STAT4, FNDC3A, RAB25, CDK6, PHYHIP, NFAT5, ADIG, CD2, AKR1D1, RETN, CSNK2B, HSD17B8, SIX4, DNAAF9, LVRN, CALU, CYP2E1, NPR3, SLC35A2, NR1D1, CHRNB4, HPGDS, DBP, CLEC5A, C1S, PNPLA1, GPR15LG, ATP2A2, GGTA1, PHF6, TACR1, TFPI, DMPK, CHST4, GSDMC, LCP2, GALR3, EPHX1, SFRP1, VWA2, KREMEN1, ATRX, GCNT2, SERGEF, RASD1, PMP2, EIF3F, CENPE, MUC13, FABP5, CD4, CD93, MASP1, MMP12, APOL1, DIAPH2, SERPINB1, CD69, PLIN5, AJAP1, KLHL17, NUP37, SPHK1, ANKRD23, GPR141, PDE7A, ADAMTS6, KRT1, MLX, RNF125, ZWILCH, FUT8, ADAMTS3, DLX5, CD3D, ST8SIA4, NEXMIF, PROX1, CCNT1, CD86, FBXO6, BDNF, FBN1, HOGA1, MS4A14, CST3, SYNE1, CADPS, ANGPT1, TFEC, NAXD, DIS3L2, ZBTB37, PCSK5, SLC7A4, ANXA3, SIX2, CALCRL, INHBA, PHOSPHO1, CACNB1, HYLS1, ZBED6, PM20D1, CD8A, SEZ6, GLA, ROCK1, DSN1, GPX4, MSN, FIGNL1, CREB3, ENTPD7
